Source: Rummagene, which extracts columns of genes from supplementary tables. Genes are given as human symbols even where the study used another organism, and not in the table's order.

Genes (18): CHMP1B, RPLP1, LAMA3, MVB12A, SH3GL1, YBX1, CHMP4C, HBA2, RPL30, VPS28, RBM3, CHMP4B, PTBP1, CXCL11, DNAJA2, CHMP2A, CPSF7, S100A8
Column: gkaa034.nxml--Protein
Caption: binding partners of the VCaP cell exosome-specific ssODN Sequence 7 is listed in Table **1**  List of proteins identified in VCaP cell exosomes after pull-downs with Sequence 7aCHMP1BCHMP2ACHMP4BCHMP4CMVB12ASH3GL1VPS28Syntenin-1YBX1RPLP1RBM3RPL30HBA2S100A8CXCL11DNAJA2PTBP1eEF1A2LAMA3CPSF5/ NUDT21CPSF7

Paper: PMC7192620
